Paper: PMC3907537
Source: Rummagene, which extracts columns of genes from supplementary tables. Genes are given as human symbols even where the study used another organism, and not in the table's order.

Column: pone.0087548.s001.docx-0-Transporter
Caption: The cellular assays and experimental conditions for the transporter inhibition studies are summarized in **Table S1**  Cellular Assays for Transport Inhibition Studies. (DOCX)  Click here for additional data file
Genes (5): ABCG2, SLC10A1, ABCB11, SLCO1B1, SLCO1B3
